Paper: PMC3327661
Source: Rummagene, which extracts columns of genes from supplementary tables. Genes are given as human symbols even where the study used another organism, and not in the table's order.

Column: pone.0035111.s004.xls-Sheet1-Predicted_target
Caption: for each of the avian-specific miRNAs. For a complete list of predicted targets see **Table S3**  Complete list of predicted targets of miRNAs that are limited to the avian lineage. Targets were predicted using TargetScan (http://www.targetscan.org/) and the seed sequence (nt 2–8) for each of the avian-specific miRNAs.(XLS)  Click here for additional data file
Genes (249): RAB1A, RBM24, PDS5A, LINGO2, ZFHX3, ACVR2B, CLDN8, ZMYND11, CSDE1, COXFA4L3, C6orf62, GAB1, ARHGAP21, SARM1, ARPC5, RBFOX1, SALL3, PLEKHO2, WDR1, ADGRL2, ID2, SYT1, PTBP1, UPF2, TCF12, LIN7C, ZFP42, TAFA5, UBL3, SNX2, ELAVL2, CRKL, ZNF148, ITGB1BP1, NEGR1, LAMP1, EZR, CD164, TLK2, NLGN1, MAP7, ATXN2, VGLL4, NUP153, HMBOX1, ANK2, ESRRG, HOXA10, ZNRF3, FGF9, RBM47, FBXO33, TLNRD1, PSME3, DDX3X, NCAM1, PPP2R5E, IGF2BP3, SNAP91, STRN3, BHLHE41, CTDSPL2, RBBP5, DDX19B, VGLL3, FIGN, WDFY3, CTNNB1, CNTN4, NR3C2, PRRC2B, MEIS1, RHOQ, KCNMA1, CNBP, AHCYL1, HDAC4, STYX, LGALSL, DNER, YY1, GTF2A1, RB1CC1, STK24, LIMD2, ZEB2, BTG1, TBC1D12, KCNN2, GPC4, LRP6, SMAD2, MAPK9, NF1, TRAK1, CHD2, WAC, USP6NL, APC, ERG, ETV6, ZEB1, CDC42, ABHD2, ZBTB2, UPF1, YWHAB, BAZ2B, SPAG9, DCP1A, GLI3, BCL7A, DLL4, ZNF827, MLLT10, TBL1X, BNC2, SKAP2, THSD7B, RNF146, KCNA2, GRB10, SPOPL, KCTD10, ERRFI1, PKNOX1, CALD1, SPRED2, SSX2IP, TWIST1, PAFAH1B1, LRRN1, ZNF687, TNRC6B, PCDH7, CYRIB, PHF21A, WIPI2, FAM168B, RER1, HMGA2, RIMS1, ZNF608, ATP2C1, HMGB1, OLA1, SNRK, SETD3, PRKACB, PPP3R1, BICD2, SNX18, PPM1E, BCL2L13, TMCC1, EN2, RNPC3, FLI1, TRA2B, NHSL3, FOXF1, RABEP1, RAP1B, RAB14, ERC2, PPFIA1, PGRMC2, ADIPOR2, ATP1B1, ID1, REEP1, KCNB1, FZD10, SPIN1, IKZF2, YWHAQ, ABL2, KCMF1, KIF1B, PTCHD1, TRIO, EPS8, HNRNPK, MB21D2, MN1, CSMD3, DDX3Y, TTN, MMP16, RAB10, ONECUT2, ACSL1, FAM120A, RERE, SERTAD2, USP7, PCDH10, ZFHX4, CACNB2, CLASP1, FOXN3, HIC2, NUFIP2, TEAD1, TNPO1, JOSD1, GPX3, UBXN4, KIF21A, ZNF618, TMEM9B, KCNIP4, HNRNPA2B1, CALM2, NEK6, DLGAP2, UTY, PCSK1, ENC1, CACNA1C, UGGT1, ACVR2A, HP1BP3, UBE2L3, DDX19A, PURB, ARID2, FBXL18, MARCHF6, HIVEP2, SUSD6, CEP350, DYRK1A, KDM6A, EFNB2, KLF12, DCUN1D4, SPTBN1, NKD1, GPR85, EEF1A1, FCHO2, RC3H1, MEIS2, HNRNPU, HIPK2, SLC23A2, ZNF281, CCND2
